Paper: PMC3535399
Source: Rummagene, which extracts columns of genes from supplementary tables. Genes are given as human symbols even where the study used another organism, and not in the table's order.

Column: 204_2012_967_MOESM2_ESM.xls-Suppl_Table_1_-_Sheet_2-Supplementary_Table_T1
Caption: Supplementary material 2 (XLS 2231 kb)
Genes (458): SPARC, PGM1, SCD5, SLC7A11, MAGI1, CTNNB1, SLC1A2, HOPX, PODXL, TSPO, RALGAPA2, FZD8, AHCY, INHBA, F11R, CYB5A, NUP58, TNNI3, UBE2E2, NUDT7, ARHGAP5, KLHL28, GLS, ADGRV1, AFP, TDRP, CARNMT1, RAB38, CLDN10, PCDH9, FGF9, FGA, ITGA6, JAKMIP2, CCN2, SELENOW, LIN28A, FAM162A, HCFC1R1, BACH2, HNRNPA2B1, DNAJC10, CADPS, CDKN1C, PLPPR1, TNPO1, PDZRN4, PFKP, B9D1, SCD, C4orf33, ACTC1, BCO2, USP53, CCDC169, SRGAP1, SLC25A30, TAF15, PDK1, BTN3A2, MTUS1, ESM1, TLE4, GUCA1A, ANKRD10, S100A13, RTKN2, IVNS1ABP, TAF4B, ZFP42, VWA5A, GPCPD1, RGS4, NAV1, HK2, RPP25, ANXA6, ATP7B, EBF1, SPARCL1, BNIP3, MAP7, PRPF38B, SERPINB9, ZBTB20, HOOK1, AKR1D1, DRAM2, KIAA0408, LDHA, STK38L, AGL, FAM174A, NUDCD1, TRA2A, PBX2, SORL1, MYB, WIPI1, RBP4, NQO1, ITM2A, INSIG2, TMEM88, KLHL41, ZNF195, BNC2, CYB5D1, CDH1, NFE2L3, SERINC5, PLEKHG1, PAX6, CHST9, TAF9B, DRC11, SPINT2, APOC3, TRIO, TNFAIP3, KCTD14, ARRDC4, DPY19L4, BST2, RPAIN, CMTM8, NAT1, RNASET2, TMEM87B, MAP2, PLA2G12A, TRIM6, EPCAM, SULT2A1, B3GNT2, SLC40A1, SUV39H2, PLAGL1, LEPR, CNKSR2, GCA, MAP4K4, LGALS3, SAMHD1, RCAN3, SV2C, CD2AP, PPFIA4, QPRT, S100A10, MCOLN3, SWAP70, SLN, HENMT1, KRT8, COL12A1, TDRD7, APOA1, TXNRD1, CD55, GCLM, DOCK9, PERP, PLS1, PSME4, NME4, GSN, BAIAP2L1, PSMC3IP, KRT19, CDH8, PRDM1, ADGRG6, GATA3, CYSTM1, MAFB, SLC66A3, SMAD6, CIRBP, SLC1A4, COLEC12, SMTNL2, SLC20A1, PDLIM2, CDC42EP3, CADM2, ACSL4, TFPI, NIPSNAP3A, CTSZ, GCNT1, PDK4, AFAP1L2, ANKRD37, PTGR2, LHFPL6, FKBP10, ST8SIA4, APOB, DOK4, NPNT, BTBD8, DBT, DSP, NAV2, UCHL1, MYL7, MACF1, B4GALT4, WNK1, DPPA4, S100A6, CTBS, APOA2, SLC2A3, HIBADH, TCF21, ZFP69B, CLIP1, PAFAH1B3, LCA5, PPP2R5A, APOC1, VAMP8, TMEM135, CBR4, PAIP2B, SYTL5, DTNA, TRIM14, AK4, SELENOP, H2AC15, RGS5, OGFRL1, ESRP1, GATM, HMGA2, COL13A1, MT-CO1, ADAMTS19, GALNT16, SLC16A3, IFIT1, FGG, EPSTI1, AMIGO2, EIF5, UGT8, ZBTB1, DDIT4, HAND1, RHPN2, BMP4, CA10, MAFG, CAST, KCNC1, ANXA3, PWWP3B, SLC35D2, TMEM45A, ADCY7, SREK1, MPP7, ARHGAP29, PDE7A, FRMD4B, PPP1R3B, DNAJC12, FMO1, SRSF4, MLF1, LPP, PCLO, GATA6, RIPOR3, SLC16A1, LACTB2, FKBP11, MGARP, NAALAD2, TET1, ADM, RGS1, TM2D1, CFAP96, FAR2, TMEM243, TPST2, TNRC6C, DPP4, GALM, HAPLN1, ARL6IP5, FGB, REV3L, FABP1, ANKRD28, PPP3R1, TNNT1, ATG5, KLF12, S100A4, APOBEC3G, SERPINA1, TGFBR1, PLBD1, SGMS1, LYN, PGM2L1, RFX4, NPAS3, RERG, VEGFA, COL21A1, FAM241A, AQP3, RGS13, PNPLA3, SMC3, KDELR3, PDE1A, KDR, FREM2, KIF1A, SMIM3, ERVH48-1, RUNX1T1, GSTK1, GCNA, TANC2, PGK1, SRSF7, LOC389831, SLC1A1, GLMP, TXNIP, GRAMD1C, RBPMS, SLC44A1, ANXA11, PCDH20, ENPP4, SLC2A1, PDLIM1, PRR13, DSG2, FGF2, ARPC1B, WDSUB1, PDE11A, NXPH2, S100A11, P4HA1, ANP32E, EPOR, SDC4, PTER, PPP2R5C, ZNF670, CGNL1, LACTB, KYNU, SLC6A15, RBM4, BMP2, MFAP3L, HAS2, FTL, XBP1, GCH1, PYGL, MBNL1, CAVIN3, TRPM3, SLC7A2, SORBS2, TRIQK, CYB5R2, ANXA4, F2RL1, AUTS2, TBC1D8B, CCN4, NEFL, CHD9, RAB11FIP3, SLF2, TSTD1, MT1E, SCAF4, SOBP, KMT5B, RUFY2, SERPINB1, CYP1B1, MEGF10, UNKL, NASP, BNC1, ME1, FOXF1, NMRK1, DSC2, GPRC5C, ZC3HAV1, SLC7A7, COBLL1, ERMP1, MYT1L, NHERF1, REN, MYCBP, LTA4H, MSMO1, UGGT2, PCDH19, TFAP2C, AQP1, MSI2, ALKAL2, UGT2B28, APOE, PGD, SGPP1, TOM1L1, RASGEF1A, RNF128, AQP4, HSD17B6, PITX1, RPL31, TRIM13, RASEF, CPS1, PIR, MED17, PEX13, FRZB, PARD6B, STARD4, PTPRO, RASAL2, SLC39A14, RBM47, FAM13B, IGFBP6, POLR1D, WIPF1, ACSS3, PLSCR1, CELF4, PKP2, BHLHE40, RALYL, ARSL, NXPE3

Column: 204_2012_967_MOESM2_ESM.xls-Suppl_Table_1_-_Sheet_3-Supplementary_Table_T1
Caption: Supplementary material 2 (XLS 2231 kb)
Genes (313): LPGAT1, ARID3A, COTL1, NKAIN3, CEBPB, STXBP1, CDK5R1, CCDC71L, TIMP2, DUSP1, PLAA, RRBP1, PAPPA, DAZAP1, SYT11, MIDN, KHSRP, LRRN3, PHLDA2, PSME4, GAB2, MCC, BAG3, SART3, ASXL1, IER3, STMN2, COL1A2, POLR3G, ANXA1, IDS, TBC1D30, NACC2, MAFF, PLP1, YBX3, UBQLN1, MICB, ZHX2, PCDH7, RHOB, PKDCC, WWC3, MTHFD1L, TRIM22, BICD1, EGLN3, TMEM200C, GRTP1, SHANK2, ACTN1, CCND1, TACSTD2, UBE2H, PPM1H, NHLH2, FN1, IRF2BP2, CPD, ZFAND5, SEC24D, LITAF, FGFR3, MAB21L2, ZNF423, SLAIN2, FGFBP3, EIF4G1, LMNB2, GCLM, UCHL1, SLC7A5, SHC1, SESN2, CYP1B1, MTCL3, PKP2, KMT2A, ZNRF3, PTPRZ1, CEP85L, DLAT, NCOR2, CPEB2, PIR, TUBB2A, MSX2, SLC7A11, NEDD9, CAMK2D, RAB13, ME1, PLOD2, GNG4, RNF44, WWTR1, ACTC1, CHD4, ZFR, WASL, TMEM255A, SF3A1, MAP1B, SBK1, SP5, IRS1, CBS, FAM241A, GABRB3, CITED2, SMCR8, CDH6, EPCAM, ZMAT3, TMEM158, TTC7B, BTG3, NFE2L2, DKK1, EGR1, RAB11FIP1, ELK3, MN1, IRX2, AMOTL2, PKP4, ANXA3, NQO1, GSE1, GNAL, NPY2R, FST, NPTX2, PLK2, DCAF7, PHF21B, ABCA5, MTCL1, BAG2, AP3D1, VEGFA, CCDC169, ILF3, LMO3, DOCK8, RAB31, CYYR1, DDAH1, TNFRSF21, AGAP1, NAV1, GATAD2A, SSR1, MPPED2, TRIM8, FTL, SOX8, SGCB, TKT, ASS1, RBPMS, COL1A1, NR2C2, HTATSF1, THBS1, DPYSL4, GTSE1, LGI1, COL9A3, RBM33, AGO2, DCLK1, SBF2, S100A10, HSPA4, OSBPL8, SAMD4A, SULF2, TNFRSF1A, NLN, ZCCHC7, CLIC6, PIM1, HSPH1, MGAT4B, VGLL3, ASNS, TNRC18, BCHE, GNB1, TUBB6, PTPRA, RHOBTB3, LRP8, FAS, NCALD, HTATIP2, PPP2R2B, MEX3D, IFI16, HIC2, COL12A1, RHOQ, SDK2, CSNK1D, SEMA6A, SYNJ2, PDZRN3, FZD7, LIFR, NEUROD1, FABP7, FBLN1, TXNRD1, RAD23A, PTMS, RIMS3, UCHL5, BAX, IGF1R, PPP3R1, MTHFD2, IMPA2, ARL8B, GADD45A, TRPM8, DLX5, CALD1, GOSR2, CTSC, CSNK1G2, INPP5D, MFHAS1, SMARCA4, TTLL5, MAFG, MYCN, EML1, ANTXR1, SOX6, EGR3, SLC7A1, CD24, RCBTB2, SPP1, TNC, STK4, RANBP9, MICALL1, WNK1, TUBG1, NRP2, NR2F2, TAGLN, CDH1, ADAMTS19, LSM14B, PHLDA1, JPH1, DIDO1, HACD1, LAMP2, IRX1, CYP26A1, SALL1, GREM1, RAD54B, RBPMS2, ESCO1, NBN, CBL, SLC2A3, YARS1, GLI2, ANKRD11, BBS9, ETNK1, ZIC3, SULF1, UGT8, APBB2, TNFRSF10B, CD9, TFPI, MARVELD2, EIF5, MYC, CNOT3, GAD1, BRD4, PALLD, SYTL2, TFAP2A, ALCAM, PRSS23, TPM4, FTH1, COBL, PMAIP1, WASF2, EPHA2, PAWR, SYNCRIP, ZMIZ1, RSPO2, KIF1A, WDR1, SELENOO, MKI67, GPC4, PCBP1, FRY, CXXC5

Column: 204_2012_967_MOESM2_ESM.xls-Suppl_Table_1_-_Sheet_9-Supplementary_Table_T1
Caption: Supplementary material 2 (XLS 2231 kb)
Genes (2212): GAS7, CAMK2N1, HK1, RNF128, VGLL3, FBXL16, RIT1, ADAMTS3, ARGLU1, NUDT11, NMNAT2, ZNF540, VANGL2, SP6, KLHL14, DNM3, GFOD1, BCO1, SLFN12, DDIT4L, PGAP1, FAM13C, USP25, TCERG1L, ARPC1B, S100A11, FBN2, COL5A3, TES, ANKRD6, UQCC1, KCNN2, TTC3, TOP2B, ZFYVE16, NKAIN4, SDSL, TASOR, PKDCC, VGLL1, PIP5K1B, RGCC, NEFM, ENOX1, GALNT13, SLC10A7, PPP4R2, ZMYND11, HEY2, RIMKLB, ADAMTS1, MAPK13, SLC1A3, TOMM40L, AFAP1L2, FOXD3, MYLK, AP5M1, PLA2G4A, TMTC3, SNAI2, ZNF785, CFAP91, RHOBTB3, ALDH2, PDE12, COLEC12, APBB2, STOML3, C11orf87, TIGD1, CENPV, PLEKHA2, CD58, CFD, MAP4, ELP4, SLC13A4, CLDN23, ANG, DUSP5, EOGT, ASTN2, SDK1, SIAH2, ERBB3, EXPH5, SLC12A7, GCNT1, CTHRC1, PDSS2, DSC2, KCNV1, HS3ST1, SFRP2, PAX7, CGNL1, ADSS2, HMGA2, MIER3, MYBL1, RAB27A, KMT2A, REEP1, MTF2, ATOSB, ARHGAP18, ZSCAN26, TLE5, PLA2G7, RNLS, GATAD2B, MTBP, CDA, SLC25A53, GTF2IRD2, ZBTB20, JAZF1, CNTN1, PNMA8A, IDS, ONECUT2, GDF10, EFNA5, CACNA2D4, IL6, NQO2, ETS1, SEMA3C, TFAP2A, LDB2, CBX5, CASP8, ANOS1, ADGRL4, NPY1R, LRRC17, NOG, VPS13A, PRXL2A, TRAPPC11, VPS52, GRB14, TCF19, PLEKHF2, RND1, RAB17, CCNI, TMTC1, CLEC18A, IRX2, LFNG, GRHL2, N4BP2L1, PLAC1, MTA3, ABHD12, NRP2, CDC50A, KRT18, C6orf141, STXBP6, PLAAT1, CA4, LRP4, PRDX6, TBC1D24, LRFN1, IFIT5, INTS6, HOMEZ, PTN, PLPP5, DRD4, MBTD1, ANXA2, DSTN, MAP3K5, VAMP8, ZNF148, CREBBP, CLTRN, PLEKHA3, SRSF12, NOVA1, PRSS23, IL1RAPL1, ARHGAP5, TCIM, UHRF1, BMAL1, MBD2, FN1, ZBTB44, BRI3BP, CHGB, PPP2R5E, GBX2, SULF1, THNSL1, SOWAHC, BCL11A, EML4, MME, COL23A1, SLC52A3, DHRSX, RAC2, PRKCA, GABRB1, RASA2, ZNF776, KCTD12, SGMS2, ANKRD18A, ETV1, PDGFRA, PCDH10, ATP23, NKAIN3, KIRREL1, ASB8, DDX17, CALM1, ESRRG, MARK1, KIZ, CAV2, SERPINF1, ADA2, GLIS3, LRP10, KCNK1, ARMC8, PCSK9, NEGR1, SLITRK6, PRMT1, PHF19, ZNF83, EPB41L3, PLPP2, CDON, ST8SIA3, MYCBP2, DCAF4, EHMT2, MNS1, METRNL, FBN1, BLVRB, SPAG9, BAMBI, COL11A2, UBN2, NAV2, PPP2R5A, NRG1, TNFSF11, CHSY1, MAF, SBNO1, EIF5A, RASGRP1, CHCHD10, GPSM1, DNAJC3, HEATR3, SCN4B, MFSD1, CCDC88C, TRIM14, KCNS3, ABCC4, EML6, ERVH48-1, KISS1R, EGF, FUBP1, NUMA1, GARIN1B, PSMB7, POFUT2, GK, FARSB, PABPC4L, COMTD1, PROCA1, PTGER3, KDM4C, PATJ, DRAM1, ABHD5, TKFC, DACH2, SNX25, SLIT3, PLCG2, VCAM1, MACROH2A2, HNMT, FASN, FEZF2, SGPL1, COX19, PPP1R2, RPRD2, CRIP1, EFR3B, DDX6, RREB1, MAN2A2, TMEM54, ARHGEF40, MFNG, CASZ1, RBM8A, C4orf33, C12orf57, DKK3, HTRA3, BAZ2B, ELL2, CEP44, CYTL1, UGT2B28, DCAF8, DLL1, EDNRA, LNX1, POLD3, PCGF5, C17orf100, HLA-C, LYPD3, PCDHB7, AP1S2, MTG1, FREM2, MMP2, PDE8A, PIAS3, PBXIP1, CHST15, GAS2, PGM1, PHF2, FPGT, BEX5, NAP1L5, SPOCK1, DEPDC7, DACT1, NEDD4L, CASD1, SLITRK5, CCAR2, PLOD2, ITPR2, KLHDC8A, PADI2, SCCPDH, MYO7A, CHAC2, CLDN4, RRP15, ATOH7, CLIC6, SLC38A6, PROSER2, CDCA7, C1orf54, CPNE8, TCP11L1, TAOK1, SLC35F6, YBEY, TEX15, PPARGC1A, APBA2, KRT8, CR1L, MAB21L2, TMEM154, NPTX2, CHIT1, FSD1L, FZD10, SLC1A1, MACROH2A1, ING4, KCNG3, FZD1, CDH6, TROAP, PKP2, LRRC4, ANK3, SYNGR1, ZFP14, ARID5B, PFN2, ZNF226, MACC1, RCAN1, TMCC3, ATP2C2, FLOT2, SGPP1, OSBP2, RERE, UGT8, EFEMP2, MXRA5, DOCK9, CHCHD4, MECP2, EFNA2, ECPAS, SIX1, LUM, MCC, HPCAL1, STAT6, EPHB2, SSX2IP, CA13, STAT5B, SMOC1, CPED1, PRDM1, CLIC4, MGARP, INSC, SLC30A1, TPBG, EDIL3, SDF2L1, TRIB2, PLXNA2, SLC16A3, CCNE1, STMN2, SLC49A4, PITPNA, PPA1, ING5, MUC15, ZEB1, IMP4, PPIC, PLPP4, GPM6A, AK4, SLC6A16, FOXQ1, DYNC1I1, TBC1D30, PPP1R13L, S100PBP, RAB11FIP5, CASQ2, LHX2, MCOLN3, HEBP1, CARF, RFLNB, TMEM242, COL1A2, KANK4, CBR1, ADAMTS19, IMPDH1, H2BC21, HEMK2, KCNB1, SPINK1, MSX2, LPL, NDC1, ASAH2B, TRAK2, TTYH1, REXO2, MIDN, TANC1, PRKCB, ALX1, RND2, PRR15, CLCN5, RPP40, GPR27, ETNPPL, HLA-DMA, FAM199X, GATA2, DNER, DHRS2, COBL, MRO, FLNB, PCLO, RAB3C, RASL12, ALPK2, UBASH3B, FAM162A, CTSC, EID2B, FOXP2, IL17RD, C1orf21, CLDN7, SLC39A6, SERPINH1, SMIM14, TMEM178A, HES5, SULT1A1, ENOSF1, SBF2, ACTC1, RBM12B, VKORC1, MATCAP2, UCHL5, CPOX, RPRML, LAYN, ENAH, MYCL, P4HA2, SOX3, CEP70, SLIT1, LAMC2, ATP6V0A2, SFN, CHN2, SYTL2, ETFDH, TRIB3, MOXD1, CLDN6, SMARCD1, FGF9, PCBD1, LGALS8, ACKR3, PEAK1, GPD1L, ERG, OPCML, HNRNPR, PLCH1, RASSF10, WNT5B, CYCS, PAGR1, HDHD2, YPEL2, CCDC102A, PHF20L1, MORN4, SPINT1, TBC1D4, OCLN, HPDL, WIF1, TRMT9B, SALL1, HLA-DQB1, PGCKA1, SP8, GSTM3, TNFRSF11A, PARM1, PWWP2B, CDK6, LIPA, NRK, ELF3, CEP15, AMOT, SMAD2, KREMEN1, TNFSF9, RAB11FIP4, OLFML1, ZNF621, ROR2, TIA1, C3orf52, C2orf68, FER, CDH10, BACC1, PLXNC1, TPD52, S100B, KAT6B, FRMD3, CDH2, TRNP1, TMEM205, ORAI3, PAPSS2, ALPL, WLS, NPR3, FAM110C, SLC40A1, ABAT, ZNF467, TMEFF2, EGLN3, RIOX2, ZNF362, CWC22, MBOAT1, INPP4B, HGF, KLF4, MYO1E, RIMS1, KIAA1958, FLRT2, ENO1, TAC3, SSR1, SDCCAG8, TNFRSF25, LIM2, KIF6, IRS1, GLUD2, GPC3, TEAD2, ZNF784, TRHDE, ANKRD50, EEF1A1, NTS, SHANK3, TBL1XR1, ADGRB3, TRAF3IP2, DFFA, CD99, SYT13, APBB1IP, SNAP25, TRAPPC2L, STS, PDPN, SEPTIN6, TNFRSF21, SOX12, FBXL20, RIPOR2, OTULINL, SYT17, DPY19L1, ELMOD1, GLS, PPP1R3B, TBC1D2, PNPO, POF1B, TK2, BPTF, PLAGL2, POU4F1, PHTF2, RAD51C, TPD52L1, RAB15, CRYBA4, PPM1H, ATP5MC3, ARL8B, GART, CSRP1, CADM4, SH3KBP1, UBE2L3, SYK, AKR1C1, LRIG1, LRP11, SCAF4, NXPH2, MYO5C, DCUN1D4, XIAP, PALM3, SHTN1, SLC39A8, CPSF6, CYP39A1, SLC16A6, BMP5, PDCD4, PGM5, HLA-F, KBTBD11, RFX3, TTC29, LAMC1, NPY, TAGLN2, CSF2RA, FGD5, AMDHD1, THRB, DNAJC12, MDFIC, ZFHX4, SPHK1, CAVIN3, KCNG1, TEX9, CDS1, KLHL4, NOS2, CAMSAP1, H3C10, KIAA1191, FBXO16, ADCY2, ELF4, FAM241A, OSBPL10, PBLD, PLA2G2A, KCNJ2, FJX1, MEF2C, TMEM44, CADM2, MGAT5, SYNE1, SPRY1, FOXO1, GSPT1, ZC3HAV1, BACE1, APH1B, ALS2, DISP1, TDRD5, CRLS1, MUC4, CUZD1, CLDN10, NRIP3, DDX5, OLIG3, DMRT3, RHOB, CDK3, GPX3, GDAP1, ARHGAP15, PCDH7, TAFA2, ZSCAN9, RIMS2, UNC5D, ZNF500, ACSF2, RNF43, ZNF600, GABRB2, RNFT1, CLP1, RBM25, DDHD1, EEF2K, OSBPL3, POLQ, DDX25, NR2E1, EXOC5, ATAT1, HDGFL3, NR4A2, FRS2, RPL37, TACC1, ST8SIA4, PCOLCE, CAPS2, MTAP, PARP8, CHL1, TENM1, HERC5, SOX2, MPC1, RADX, SEC22C, RIPPLY1, ZPLD1, SORD, DNALI1, C11orf52, UNC5C, CALCB, NAGK, NR2F1, WWC1, JUN, RORA, LPAR1, GATA3, WSB1, UBE2R2, ADCY1, C1orf53, EPB41L4B, VAT1L, SCGB3A2, EXOC7, TMEM125, OTX1, ZNF513, SEC24D, ADNP, NPY2R, ENTPD4, KLHL24, RHNO1, GAP43, ARAP3, BNIPL, SLC7A1, TSC22D1, PPP1R3E, PIGH, SOX11, MAP2K6, CERK, ASL, EHMT1, ST7L, UCHL3, ATP10D, EXT1, SUCLG1, RABGGTB, MSI2, TAFA4, CIMIP2B, DTX3, PFKP, PYGL, ZNF253, WFDC2, TMEM107, C2CD2, COL1A1, SLC27A4, DUT, SFXN3, PRSS35, PTK2, MAMDC2, PERP, BCL2L11, MTMR6, ANXA9, SLC16A1, PLA2G12A, USP28, KRT19, PIF1, ABCA5, SPRED1, ARX, TMEM64, PLK2, SFXN2, RUNX2, KCTD1, ZNF287, ZNF385D, ATXN7, RSU1, ARHGAP28, LUC7L, RYR3, ADGRL3, PITX2, CTPS2, AHNAK2, ERO1A, SMAD4, FERMT1, HSPA2, TMEM74, RAB27B, NTRK1, SYDE1, SLC7A11, TIPIN, PCGF2, SMAD9, SDK2, ITGA8, HSPA4L, SMAGP, PABPC5, CREB3L2, EFS, THAP2, ZNF740, DNAJC1, WFIKKN1, GALNT18, NRIP1, CTSV, AGBL1, HPGD, PPP1R9A, RHOF, PCDHB10, TESC, MID1IP1, MAP3K4, ROBO2, SLC35G2, SYCE2, KIAA0408, PAX6, PRKACB, PDGFC, SPTLC3, SYNC, ZNF573, SH2D4A, NAA38, HMGN5, INSM1, IQGAP2, PHLDA2, P2RX4, L1CAM, ASPHD1, ACTR3, OGFOD1, ZNF738, TSLIG3A, PHYHD1, CISD1, PDIA5, LHFPL6, RPL22L1, STRA6, TTC23, LAMA2, XYLT1, TNIK, MDH1, GM2A, CLIP1, FBXO9, BEX1, SLFN5, C12orf76, RUNX1T1, ERAP1, NPNT, MMRN1, RMC1, ALKAL2, ZC3H12C, DRC11, GNG4, FRMD5, COL4A6, FKBP14, TRIB1, SHQ1, CNRIP1, NEFL, GREB1L, GPX7, NSUN7, GPR173, SEMA3A, LACTB, MEPCE, GSN, SCFD2, MBNL3, ZSCAN31, ZC3H6, BNIP3, IRX3, CCBE1, PTCH1, CACHD1, SALL2, THSD7B, SELENOI, CHD2, ACSL1, RFFL, SYNPO, SCARA3, MOSMO, VASH2, FOXC1, TSPAN18, MLLT10, DERL2, NAPG, PDLIM1, IGSF11, HCK, STT3B, AK2, ZIC3, DRC8, SLC25A20, FH, UNC80, ZNF341, RTN4RL1, TAOK3, SREK1IP1, ITPRID2, PAPOLG, USP42, SORCS2, ARHGAP24, KIFAP3, SCPEP1, DCTN5, NMI, MYO3B, MYL12A, CALML4, CCDC69, ANKRD1, SGCB, MT1F, PPM1A, F2RL1, COMMD1, FAT4, C12orf56, FBXO2, EIF4EBP1, UGGT2, ARRB1, CCR1, ZNF33A, CTNNB1, TRPM3, ZNF382, AKAP9, TRIM24, RRBP1, TNRC6B, CADPS, ZNF219, ADORA1, PLCE1, PRUNE2, ZBED8, ATAD5, FAM162B, CEP68, LACC1, SCN9A, NIPSNAP1, ZMAT1, CYB5R4, GTF2IRD1, F5, JAK1, SLC35E2B, ANXA5, ARLN, RDH10, CCDC50, SLC25A12, PPL, HDAC5, CCDC177, EPC1, VTCN1, KCTD15, H3C6, RNF130, CYB5A, CFAP44, SCN1A, USP15, NFE2L2, FUT4, XKR4, JCAD, PABPN1, MACROD2, BEX2, BEST4, CENPW, ANGPT1, CAV1, MBNL1, RCOR2, CLEC11A, SAT2, SMARCA2, PCDHB15, ADK, SLC16A4, TRERF1, RPAIN, OLFML3, PCDH8, PHLDB2, NIN, ZNF804A, NOCT, SERINC5, RAX, PTX3, GLRX, PATZ1, MEX3A, CRABP1, PPP2R1B, HIF3A, ZFP69B, ITPR3, GPR85, ECE1, GJB2, MTUS2, ZBED11, IGFBPL1, PNISR, FYN, ASXL3, CDH8, CRYBA1, ADAMTS12, SINHCAF, ALDH1L2, LYN, PDE11A, DKK1, POU2F1, ADGRA2, PHIP, ATP1B3, RELL1, MAP2K5, PTPN21, CREBRF, PDE3A, DCLK1, PIEZO2, HOPX, ZMAT4, ITM2A, TFAP2B, EPB41L5, NPR2, TRPS1, PDE7A, BAG3, PTGFRN, EPHA1, SAMHD1, OVOL1, TSPOAP1, EMSY, RELN, KAT7, NQO1, IL1R1, TENM4, SDHAF4, ZNF529, RTN2, RAB25, MYO5B, SAR1B, NR3C1, ATL3, YPEL1, MAN1A2, FOXK1, RIMBP2, CPNE4, SLC46A3, DECR1, LYPD6B, TLE4, UBE3D, KBTBD2, ERVMER34-1, CLTB, NR4A3, IRF6, HS3ST3A1, NABP1, MAGI2, CHMP3, MSL1, ZNF428, DNAI3, SCN3A, PCDH20, PGM2L1, RNF150, STEAP1, COL5A1, KITLG, CXCL6, SLC7A8, RDM1, CYTH2, ZSCAN20, NCAM1, CTNND2, RAP1GDS1, TLK2, ELF5, FNDC3A, PBX2, SPAG1, CYP4X1, NSD2, CTDSPL, HCFC2, SUSD3, MYO1D, SLC2A3, COLGALT2, SLC6A8, EXO5, CCM2L, MAN1C1, BMP7, PROS1, VSNL1, MORC4, PHC2, KMT5B, PPOX, MVB12B, DPPA4, GK5, TIMM10, FNIP2, TMX3, RIPK4, JPT1, USP49, MPRIP, FRAS1, TPCN2, ST6GALNAC2, CCDC68, ECI2, PDLIM3, ZNF165, CAMK2N2, CD46, HDAC8, MEOX1, GRP, PPARA, ATP9A, GGA2, CAST, EAF2, PPP1R17, SIPA1L1, CTDSP2, RERG, ZBED3, ANAPC16, CDC14A, SNX33, SORBS2, SAT1, CAP2, HES1, COL5A2, SUMF1, MFSD6, ADAMTS9, DLG4, WDR17, DHRS7, DTNA, HPRT1, ATG3, B3GNT7, SQOR, EPAS1, NRDE2, MBD5, EFNA1, MARVELD1, H2AC6, TACSTD2, SLC25A29, CA3, HACD4, SLC10A4, STK38, CLSTN2, DOCK8, NTNG2, ATP6V0D2, PRDM16, GPATCH4, AOPEP, PEAR1, SNX2, FAH, FLT1, ISL1, ACSS1, PGAP4, EBNA1BP2, DYNC1LI1, GNG11, HAS2, HAPLN1, ALCAM, MTDH, PRNP, CEP85L, KLHL29, NUP160, AKT2, RNF144B, THAP9, MT1HL1, BORCS8, ZNF710, LINGO2, PPM1L, TBC1D1, RNASE4, EPHA4, ZNF512, FZD2, HIVEP1, ZNF177, EHD4, FBXL14, LCTL, HDAC6, ELK4, FREM1, PLD1, WDR47, DLX2, CORO2A, RNPC3, UGT3A1, FAM114A1, CCDC3, CHST9, SMDT1, PLEKHH2, SLC19A3, COL6A6, ARHGEF3, SH2D3A, WNT5A, FAM110B, ZNF750, ZFHX3, HS6ST3, GCH1, CTSL, CSTF2T, REEP5, DDAH2, MANEAL, PTPRS, SPECC1, PCMTD1, FGD4, TMEM163, ADRB2, SLC2A13, NGFR, RBM4, HSPA12A, RASL11B, ZNF814, TSHZ1, NRG3, HNRNPC, TTC32, PEX2, WDR77, CATSPERG, SH3GL3, SLC31A2, CEBPB, RPS24, KCND2, CSGALNACT1, OLFML2A, DNAJC15, RND3, USP30, EPHB1, SLC7A5, TTC17, RRAGD, CYRIA, NFE2L3, CCDC136, MNX1, WASF3, RBM26, DENND4A, RSF1, LYPD6, CAPN6, GLIPR2, TENM2, ARHGDIB, SLC39A11, SHISAL1, DHX30, ANO3, MAOB, HPS4, CD9, HS3ST3B1, FARS2, PAQR5, TAGLN3, TXNDC15, SEMA3G, ALG13, S100A6, GALNT2, CUL3, SLC18B1, R3HDM2, LRRC8B, ADA, H2BC12, UTRN, SRGAP1, NSMAF, ZMYM6, SPSB4, PAG1, KIF16B, TSPO, GOLGA1, ATP8B1, ATP6V1C1, MAOA, ERMAP, SIX3, ITGA1, FBN3, PPP3CC, OTUB1, NRGN, SMO, PHYKPL, ETNK1, ETV5, IFI30, NBL1, MYLIP, IQGAP1, NUP88, DUSP23, CRISPLD1, SLC22A15, NOP16, SMYD2, SLF2, ZBTB3, TNFRSF10C, RGS4, PDE4DIP, TSLP, COL6A3, ZNF518B, PSMB10, DPY19L2, KIT, TMCC1, CLYBL, TMEM243, IGF1R, FNDC5, KRT222, SNCA, MT2A, TMEM255A, PHF1, ADAMTS6, COQ2, IDH3A, MAST4, PDK1, ZNF510, ABCD3, EPSTI1, SC5D, RCN3, IPO5, COL11A1, TRPA1, GALNT3, DEPTOR, ZNF521, CD302, NF1, ROR1, FAM89A, IFI6, ARHGEF2, CEP126, PPP1R14C, LPAR2, AMIGO2, PDE4D, HDLBP, CYP1B1, S100A10, CHCHD7, CUX2, ELOVL1, MIPEP, HADH, SYBU, ENSA, NR2C2, EPHX3, NADK2, NWD2, PIPOX, EPOR, QKI, DPYD, TIGD4, C3orf70, LRRN3, LAMP2, C5orf24, FAM111B, ANXA6, ANXA3, ADCY9, PURG, ANXA4, MET, ZNF608, HMOX2, ID2, CPT1A, LRCH1, RPS15A, ANKRA2, JPH1, ESRP2, ADGRG6, ZKSCAN3, RBMS3, NRXN1, DPYSL3, PIK3CA, RGMA, LYRM9, ESRP1, BPNT2, CEBPD, SCUBE3, CFAP300, IRF7, WDR27, ST14, SERPINB9, NCALD, GLRX2, MRS2, ERP27, GPR37, PRRG1, TSPAN11, SGK1, PARP11, TRABD2A, KLF11, ARID2, TIFA, NR2F2, KIF13A, IGFBP7, IGDCC4, TNRC6C, MYCT1, AKR1B1, FEZ1, GKAP1, CDH1, TGIF1, ZBTB16, PHACTR2, FAM124A, ZIC2, ZMYM3, CCKBR, TMPRSS2, MAPKAP1, MID1, SLC35G1, GFRA2, KDM2B, TMOD2, ASXL2, RAB20, RGS5, CYLD, PITPNM3, BICC1, DENND1B, SRPX, GPR160, GYG1, HNRNPH3, PAX1, SIX5, GYPC, ZSCAN30, GLT8D2, WNT6, MYOCD, FNDC1, ZNF436, CACNA1B, ERMP1, EZH1, PCYT1B, TC2N, KCNA1, RAG1, SFRP1, ZFP42, FARP1, TFAP2C, ZNF280A, RAB29, RSPO2, SLC27A6, SEMA3E, PRSS8, LGR5, MED6, PPIF, MAK, SCML1, ARMCX4, GJA3, ANKRD44, FMO1, SGCG, METTL21A, RASEF, SOAT1, SYT11, SLC4A11, MACIR, JDP2, ZHX2, ZNF827, PSMG1, CA14, SETD7, MSRB2, POLR3G, ASB1, SNX1, DENND1A, BOK, DLG3, CPE, BGN, TLN2, PRAG1, RARRES1, PPIB, ITGA9, TRIM6, PLSCR1, CNKSR2, EPOP, ARHGEF4, RHOJ, SAMD4A, PCP4L1, B2M, ABCA13, SLCO4C1, B4GALT1, TFEB, BCL7A, DCTPP1, PPARGC1B, AIFM3, TKTL1, DTD2, HHIP, KIF26A, GTF2H5, EDA, CNTN2, RAB31, GSAP, MT1E, ZNF441, CIMAP3, BMPR1B, LGALS3BP, NPFFR2, SPX, METTL22, PBK, ZNF853, PYCR2, AMER2, HHIPL2, WDFY1, PPM1K, TRADD, GALNT17, SPP1, PHLDA1, AAK1, HMGCS2, MAN1A1, LIFR, FAXDC2, ITIH5, SYTL4, SALL4, SCNN1A, CXXC5, CHM, NME1, TMEM100, ILDR2, GSTP1, EPCAM, MT1X, NAV1, CACNA2D1, ANXA11, PDLIM5, TMED5, LAMP3, NLGN1, CHSY3, C1QTNF4, TMEM88, BMPER, EBF1, ATRNL1, PEX19, MYCN, STOX1, CYB561, EMP2, POSTN, LGALS3, MTCL3, MYO10, CLDN11, NPL, SPIRE1, GXYLT2, KCNJ13, EFEMP1, SLC35F2, CHI3L1, UGDH, NBPF1, USP43, TWIST1, BACE2, GLI2, SSU72, KLKB1, CNOT4, DDR1, NT5DC1, FAM78A, HSPA9, PFKM, CDK19, MSX1, GREM1, OTX2, HMOX1, GABBR2, ZNF618, MICB, ZNF462, STK32A, CA12, CDH7, ANKH, TRIM9, STRIP2, SCN2B, TCEAL2, TNKS, AR, BRD1, ITPR1, INPP5F, KCNE1, NDRG4, ZNF93, ADD2, SRSF5, EYA1, ZNF280B, HSD11B2, KDELR2, SPOCK3, RBM24, WNK3, CIT, P4HTM, IRF2BP2, STON1, HNRNPU, GRHL3, FAM20C, MCF2L, OLFM1, GLCCI1, MICAL1, STPG1, ANK2, NANS, CBS, NELL2, LDLRAD3, ASPNAT, ZBTB10, HLA-B, PLEKHA1, E2F8, ABI2, ODAD2, HIPK1, RHOQ, CDCA7L, SVIP, SPMIP8, MELTF, SLC46A1, FZD3, DPP10, F2RL2, ITGB5, VAMP5, AJAP1, RTN1, EDNRB, CCNG2, NSG1, GPC6, RTN3, SFPQ, COL14A1, L1TD1, MYOF, MICAL2, EGFR, USP6NL, BAZ1A, CRABP2, TSLIG2, NMRK1, ARAP2, TNS1, BCL11B, GOSR2, AKR1C2, LTAP1, AGBL2, IGFBP2, UNKL, DELE1, ADAMTS17, CD44, ALOX5, KCNK6, TASP1, LYST, VCAN, PRADC1, LRRC3B, AFF3, ZXDC, SPON2, SHLD1, TMBIM6, DLC1, GPR155, ATG4A, TCF3, BBIP1, BTBD17, SPINK2, TFR2, SYT14, SLC4A8, NECTIN3, TDRP, TRIM38, C1GALT1, CMTM7, ALPK3, KIAA0930, BSG, BAG2, CTSO, CYP4V2, CEMIP2, KLF5, CFAP95, MTHFD1, DSTYK, GPM6B, VPS35L, ME3, CCNT2, ABCG2, HSPB8, ABHD14A, PCIF1, WSCD1, GRK5, MRGPRF, CBLB, TARS1, SALL3, SYNJ1, PRKAR2A, SLC30A4, SLC16A5, CXCR4, DSC3, STAMBPL1, TMEM267, ATP5MC1, MFAP3L, MLLT3, SCG3, H2AJ, PRKCH, NKD1, CPVL, C3orf38, NMU, ZFP3, DUSP28, PAFAH1B1, LMO3, TFPI2, CBX2, LRRN4, ELK3, DIDO1, PKM, SLITRK4, ASCL1, DLX4, KAT2B, SNF8, YAP1, PCDH9, ELF1, PRSS12, OAT, ZMYM2, SOX10, SLC9B2, DENND2A, ARSG, NIBAN2, CORO1C, RET, PPP4R4, SPIN3, DNAJC18, NPPB, PSTK, SKAP2, TYW5, LCP2, RNF44, CHPT1, SULT1C2, TMTC4, EGFLAM, PCNX1, RBP1, TDRKH, SORBS1, WAC, UNC119, S100A14, THPO, FABP5, SETD9, ADAMTS15, MARVELD3, SLC1A6, TMEM38B, CD200, FBXW4, SYT4, ICAM3, SEL1L, SCUBE2, HACD1, NDNF, SHISA2, SFMBT2, SERTAD4, GIT2, EPHA6, C22orf39, CDC50B, ST8SIA2, SYNCRIP, LRRC34, GABRG2, ST6GALNAC5, WRNIP1, DUSP4, MAPT, MN1, BBS9, SLFN11, MED13L, LPGAT1, DLX3, ACP5, SLC7A2, TMT1A, CIART, ZSCAN18, KCNK10, SELENOP, ZBTB22, SPTSSB, CARD8, OPRK1, TOX3, FST, VAMP1, ABHD3, TSPAN7, UBE2H, ATP6V0D1, DSEL, CDH18, AOAH, PTPN13, FAM219B, SNX24, RASA4, ELAVL3, DMRTA2, ABHD17B, CXCL14, TMEM139, HCFC1R1, STYK1, ZBTB26, ZNF207, DIPK1C, STEAP1B, ADGRE2, PPP1R14A, OTUB2, ESYT2, SLC25A30, PXDC1, INPP5D, IRX5, EFNA3, DLK1, AP1M2, LMAN1, ID4, CREG1, EHD2, SHANK2, DCAF16, TM6SF1, RAB11FIP3, SLC44A1, ACRBP, ZNF555, DNHD1, C11orf96, DCBLD1, EEF1A2, CXCL5, ACTN3, FAM131B, ZNF503, MICALL1, MAL2, METTL8, COL21A1, SOX4, FZD5, VTI1A, PER2, IL17RA, PROC, EYA4, KDM5C, PAIP2B, POU3F1, RAD54B, ZNF385B, COL12A1, LNPEP, VASH1, PAMR1, FHOD3, ASB9, DUSP6, ENO2, DENND11, PDYN, CA11, SMOC2, RPL31, SH2B3, SERPINI1, PROK2, UBL3, PTPRE, LGI1, MYEF2, ZYG11A, RUNDC3B, TCEAL7, LGALS1, SLC25A51, PTGER4, WNT4, ARNT2, AKR1C3, TPI1, NANOG, SREK1, TOX, SLFN13, EPN3, RUBCNL, PLSCR4, ASTN1, GABRB3, RIGI, SATB2, HERC6, ZIC1, DRAXIN, RASSF3, CORO1A, MIB2, ZNF397, NFATC4, OSTF1, SH3BGR, MRPL15, DCX, POGZ, ETHE1, RCSD1, SGK3, SLIT2, MTARC1, LDHA, TEAD1, SLC16A7, MTHFD2L
